Gene lists read by software from the paper's tables and supplementary files (Rummagene). Names were converted to human gene symbols, whatever the organism studied; row order is not kept.

Genes (417): AAAS, ABCB10, ABCD3, ABCE1, ACIN1, ACLY, ACSF3, ACSL4, ACTB, ACTBL2, ACTR1A, ACTR2, ADSS2, AHCY, AKT1, ALB, ALDH18A1, ALDH2, ALDOA, AMBRA1, AMFR, ANXA5, APP, ARFIP2, ARIH1, ARIH2, ARMCX3, ATAD3A, ATAD3B, ATG12, ATG13, ATG14, ATG16L1, ATG4A, ATG4B, ATG4C, ATG4D, ATG5, ATG7, ATG9A, ATM, ATP1B1, ATP5F1B, ATP6V1A, BAG5, BAG6, BCAS3, BCKDK, BCL2, BCL2L1, BCL2L13, BECN1, BLMH, BLOC1S1, BNIP3, BNIP3L, C9orf72, CALCOCO2, CAND1, CANX, CAT, CCDC47, CCT3, CCT4, CCT7, CCZ1B, CDC37, CDK11A, CERS1, CFL1, CHAF1B, CHCHD3, CHUK, CISD1, CLEC16A, CLINT1, CNOT4, CNP, COASY, CORO1C, CRNKL1, CSE1L, CSNK2A1, CSNK2A2, CSNK2B, CTNND1, CTPS1, CYP51A1, DAP3, DARS2, DDX39B, DNM1L, DSP, EEF1A1, EEF1G, EEF2, EIF2AK2, EIF2B1, EIF2S1, EIF3F, EIF4A1, EIF4A2, EIF4A3, EMC1, ENO1, EPB41L3, EPRS1, ERLIN2, ESYT1, ESYT2, FADS2, FAF2, FANCC, FASN, FBXL4, FBXO7, FBXW7, FDPS, FEN1, FIS1, FKBP8, FOXO3, FUNDC1, FUS, FXR2, GABARAP, GABARAPL1, GABARAPL2, GANAB, GAPDH, GBA1, GDI1, GDI2, GFPT2, GLS, GLUD1, GMPPA, GPD2, HDAC6, HIF1A, HILPDA, HK1, HK2, HNRNPD, HNRNPH1, HNRNPM, HNRNPU, HS2ST1, HSP90AA1, HSP90AB1, HSP90B1, HSPA1A, HSPA1L, HSPA8, HSPA9, HSPB1, HSPD1, HTRA2, HUWE1, IDH2, IDH3A, IDH3B, ILF2, ILK, IMMT, IMPDH2, IRGM, JUP, KRT15, LAP3, LDHA, LMAN1, LONP1, LRBA, LRPPRC, LRRK2, MAP1LC3A, MAP1LC3B, MAP1LC3B2, MAP1LC3C, MAP2K1, MAP2K2, MAP2K3, MAP2K7, MAP3K7, MAPK1, MAPK14, MAPK8, MAPK9, MARCHF5, MAVS, MCL1, MCM7, MDH1, MFF, MFN1, MFN2, MIEF1, MIF, MON1A, MON2, MRI1, MRPL37, MRPS2, MRPS30, MTARC2, MTCH2, MTERF3, MTOR, MTPAP, MTX1, MTX2, MUL1, MYH9, NAA10, NAA16, NAMPT, NAXE, NBR1, NCAPD2, NDUFV1, NFE2L2, NFKB1, NIPSNAP1, NIPSNAP2, NLRP3, NOD2, NPEPPS, NPLOC4, NUP155, NUP93, OAT, OCIAD1, OGT, OPA1, OPTN, PAICS, PARL, PARP1, PCNA, PDIA6, PDK1, PELO, PEX13, PFAS, PFKP, PGAM5, PGK2, PGM1, PHAF1, PHB1, PHB2, PHGDH, PI4K2A, PI4KB, PIGK, PINK1, PIP4K2C, PKM, PLEC, PLSCR1, PREB, PRKAA1, PRKAA2, PRKCD, PRKCI, PRKDC, PRKN, PRPF8, PTEN, PTRH2, PYCR1, RAB1B, RAB7A, RAN, RB1CC1, RETREG1, RFC3, RHOT1, RIMOC1, RMDN3, RNF31, RNF41, ROCK2, RPL11, RPL12, RPL15, RPL18, RPL18A, RPL21, RPL28, RPL4, RPL7, RPL8, RPL9, RPLP0, RPS15A, RPS18, RPS2, RPS27A, RPS3, RPS3A, RPS5, RPS9, RUVBL1, SAMM50, SARS1, SCAMP3, SDHA, SEC22B, SEC23A, SEC24A, SERPINB6, SESN2, SF3A1, SF3A2, SHMT2, SIAH3, SIRT1, SIRT3, SLC25A24, SLC25A4, SLC25A5, SMARCAD1, SNCA, SNX2, SPATA18, SPATA33, SPTBN1, SQSTM1, SRC, SRP54, SRSF4, STEAP3, STK4, STOM, STOML2, STT3B, STX10, SUCLA2, TAFAZZIN, TARDBP, TBC1D15, TBC1D5, TBK1, TDRKH, TFRC, TIGAR, TIMM23, TIMM44, TMEM43, TMPO, TOM1, TOMM20, TOMM22, TOMM40, TOMM5, TOMM6, TOMM7, TOMM70, TP53, TRAF6, TRAP1, TRIM25, TRIM27, TRIP13, TSC2, TSG101, TSPO, TUBA1C, TUBB, TUBB2B, TUBB4A, TUBB4B, TUBB6, TUBG1, TUFM, UBA1, UBA52, UBB, UBC, UBE2D3, UBE2L3, UBE2N, UBXN1, UBXN6, UCHL1, UGDH, ULK1, UMPS, UQCRC1, UQCRC2, USP15, USP30, USP35, USP8, UTP18, VAPA, VCP, VDAC1, VDAC2, VDAC3, VIM, VPS13C, VPS13D, VPS35, VWA8, WARS1, WDR26, WDR41, WIPI1, WIPI2, XPO1, YWHAE, YWHAH, YWHAZ, ZC3HAV1
Column: Table1.XLSX-Table_S1-Unnamed_1

Genes (26): ADRM1, AHSA1, C1GALT1C1, CCT6B, CD37, CD3D, CD3E, CD3G, CD69, CD8A, CETN3, CSE1L, GEMIN6, GNLY, GPT2, GZMA, GZMH, GZMK, IL2RB, LCK, MPZL1, NKG7, PIK3IP1, PTRH2, TIMM13, ZAP70
Column: Table1.XLSX-Table_S2-Table_S2_Information_on_the_genes_of_28_immune_cells_from_the_TISIDB_database

Genes (21): ACTN4, ADAM12, ADCY9, F13A1, FCER1G, FCGR3B, FGF7, FKBP4, GLUD1, GM2A, GUSB, IL1RN, NOL11, NTRK1, RARA, RNF128, SIGLEC1, TNFRSF11A, TOX4, UBA52, ULBP1
Column: Table1.XLSX-Table_S2-Unnamed_1

Genes (25): ACAP1, APOL3, ARHGAP10, ATP10D, C3AR1, CCR5, CD160, CD55, CFLAR, CMKLR1, DAPP1, FCRL6, FLT3LG, GZMM, HAPLN3, HLA-DMB, HLA-DPA1, HLA-DPB1, IFI16, LIME1, LTK, NFKBIA, SETD7, SIK1, TRIB2
Column: Table1.XLSX-Table_S2-Unnamed_2

Genes (25): AIM2, BIRC3, BRIP1, CCL20, CCL4, CCL5, CCNB1, CCR7, DUSP2, ESCO2, ETS1, EXO1, EXOC6, IARS1, ITK, KIF11, KNTC1, NUF2, PRC1, PSAT1, RGS1, RTKN2, SAMSN1, SELL, TRAT1
Column: Table1.XLSX-Table_S2-Unnamed_3

Genes (27): ABHD3, AHNAK, AQP3, BMI1, BZW2, CD63, COL4A1, CYLD, ELMO2, FYN, GLIPR1, GSS, IFITM2, ITGB1, ITGB2, KLF5, LSP1, NDUFB9, PGGHG, PKM, SFXN3, SIRPG, SMAD4, STX4, TRADD, VIM, XRCC6
Column: Table1.XLSX-Table_S2-Unnamed_4

Genes (27): ATM, CASP3, CASQ1, CAVIN2, CD300E, DARS1, DOCK9, EXOSC9, EZH2, GDE1, IL34, NCOA4, NEFL, PDGFRL, PTGS1, REPS1, SCG2, SIGLEC14, SIGLEC6, TAL1, TFEC, TIPIN, TPK1, UQCRB, USP9Y, WIPF1, ZCRB1
Column: Table1.XLSX-Table_S2-Unnamed_5

Genes (36): ADA2, B3GAT1, BCL6, CD200, CD83, CD84, CDK5R1, CEBPA, CHST12, CLEC10A, CLEC4A, CLIC3, CSF1R, CTSS, DPP4, FGF2, GPR18, IVNS1ABP, KIR2DL2, LGMN, LRRC32, MC5R, MICA, NCAM1, NCR2, NRP1, PDCD1, PDCD1LG2, PDCD6, PRDX1, RAE1, RAET1E, SIGLEC7, SIGLEC9, SYNM, TYRO3
Column: Table1.XLSX-Table_S2-Unnamed_6

Genes (30): ACP5, AQP9, BTN3A2, C1orf54, CARD8, CCL13, CCL18, CD209, CD33, CD36, CDK5, DBNL, FABP1, FABP5, FADD, IL10RB, KLHL7, KLRF1, KRT80, LAMC1, LCORL, LGALS1, LMNB1, MAPK7, MFAP3L, MINPP1, MPL, RPS24, RPS7, RPS9
Column: Table1.XLSX-Table_S2-Unnamed_7

Genes (76): ADAM8, AHCYL2, ALCAM, B3GALNT1, BBS12, BST1, CALD1, CD151, CD47, CD48, CD52, CD53, CD59, CD6, CD68, CD7, CD70, CD96, CFHR3, CHRM3, CLEC7A, COL23A1, COL4A4, COL5A3, DAB1, DLEU7, DOC2B, DUSP14, EMP1, ENC1, F12, FBXO30, FCGR2C, FURIN, GAB3, GATM, GFPT2, GPR25, GREM2, HAVCR1, HSD11B1, HTR2B, HUNK, ICAM3, IGF2, IL12A, IRF1, ITGB4, LTC4S, MAN1B1, MDH1, METRNL, MMD, MOCOS, P2RX5, RCSD1, RETREG1, RGS16, RYR1, SAV1, SELE, SELP, SH3KBP1, SIGLEC10, SIT1, SKAP1, SLC35B3, STAC, TBX21, THUMPD2, TIGIT, TLR8, TNFRSF1A, TRAF1, TRAF3IP2, ZEB2
Column: Table1.XLSX-Table_S2-Unnamed_8

Genes (27): ABCA1, ABCB1, ADAMTS12, ANK1, ANKRD22, B3GALT2, C2CD4A, C2CD4B, CA2, CAMTA1, CCR9, CD40, CEACAM3, DRC2, IFT80, IL17A, IL17C, IL17F, IL17RA, IL17RC, IL17RE, IL23A, ILDR1, LONRF3, PTGDR2, SH2D6, TNIP2
Column: Table1.XLSX-Table_S2-Unnamed_9

Genes (29): ASB2, BIRC5, CDC25C, CDC7, CENPF, CSRP2, CXCR6, DAPK1, DHFR, DLC1, DNAJC12, DUSP6, EVI5, GATA3, GNAI1, GSTA4, HELLS, IL26, LAIR2, LAMP3, NRP2, OSBPL1A, PDE4B, PHLDA1, PLA2G4A, RAB27B, RBMS3, RNF125, TMPRSS3
Column: Table1.XLSX-Table_S2-Unnamed_10

Genes (20): CCL3L1, CD72, CLEC5A, FOXP3, ITGA4, L1CAM, LIPA, LRP1, LRRC42, MARCO, MMP12, MNDA, MRC1, MS4A6A, PELO, PLEK, PRSS23, PTGIR, ST8SIA4, STAB1
Column: Table1.XLSX-Table_S2-Unnamed_11

Genes (23): ADAM28, AKNA, ARHGAP25, BACH2, BLK, CCL21, CD180, CD19, CD27, CD38, CD79B, CLEC17A, CLEC9A, CR2, FCRL2, GNG7, HLA-DOB, MICAL3, MS4A1, PNOC, SPIB, TCL1A, TNFRSF17
Column: Table1.XLSX-Table_S2-Unnamed_12

Genes (18): CD22, CYBB, FCRL1, FCRL3, FCRL5, FCRLA, HDAC9, HLA-DQA1, HVCN1, NCF1, NIBAN3, P2RY10, RUBCN, SP100, STAP1, TAGAP, TXNIP, ZCCHC2
Column: Table1.XLSX-Table_S2-Unnamed_13

Genes (14): AICDA, CCNA2, CDKN3, CLCN5, ENPP1, FCER1A, FCRL4, MYC, RUNX2, SORL1, SOX5, STAT5A, STAT5B, TLR9
Column: Table1.XLSX-Table_S2-Unnamed_14

Genes (33): AKT3, AXL, BCL2, BST2, CDC5L, CDH2, CRTAM, CSF2RA, CTSZ, CXCL1, CYRIA, CYTH1, DAXX, DGKH, DLL4, DPYD, ERBB3, F11R, FASLG, FCGR1A, FGF18, FN1, FSTL1, FUCA1, FUT5, FZR1, GBP3, GLS2, GRB2, IGFBP5, KANK2, LDB3, LST1
Column: Table1.XLSX-Table_S2-Unnamed_15

Genes (37): ABAT, BCL11B, C5orf15, CDH3, CDHR1, CLIC2, COX7A2L, CREB3L4, CSF1, CSNK2A2, CSTA, CSTB, CTPS1, CTSD, CYP27B1, DCAF12, DYNLL1, EIF3M, ELMOD3, ENTPD5, FST, GATA2, GMPR, GPR137B, HDC, HDGFL2, HEY1, HOXA1, HS2ST1, HS3ST1, KRT86, METTL21A, MLST8, MYL6B, NAA16, SMCO4, TOGARAM2
Column: Table1.XLSX-Table_S2-Unnamed_16

Genes (16): AKR7A3, CYP27A1, DDX55, DYRK2, GPRC5C, GRIN1, HLA-E, IL21R, KIR2DS1, KIR2DS2, KIR2DS5, NOTCH3, PORCN, PSMC4, RPL37A, UPP1
Column: Table1.XLSX-Table_S2-Unnamed_17

Genes (20): CCR2, CD14, CD2, CD86, CXCR4, FCGR2A, FCGR2B, FCGR3A, FERMT3, GPSM3, IL18BP, IL4R, ITGAL, ITGAM, PARVG, PSAP, PTGER2, PTGES2, S100A8, S100A9
Column: Table1.XLSX-Table_S2-Unnamed_18

Genes (44): ADGRE1, BTN2A2, CCDC88A, CD101, CD109, CLEC1A, CNPY3, CNPY4, CREB1, CRTC2, CRTC3, CSF2, FOSL1, FUT4, HSPA4, HSPB6, ICAM2, IL32, ISM2, ITIH2, KDM4C, KIR2DL1, KIR2DL3, KIR2DS4, KIR3DL1, KIR3DL2, KIRREL3, KLRC1, KLRG1, LAMP2, LILRB5, MICB, NCR1, NFATC2IP, PDPN, SDCBP, SLC7A7, SPP1, THBD, TREM2, TSLP, UBASH3A, VCAM1, YBX2
Column: Table1.XLSX-Table_S2-Unnamed_19

Genes (35): ABCD1, ACTR3, ATP5F1B, ATP5MG, ATP6V1A, BCL2L1, C1QB, C1QC, CAPG, CCL3L3, CCNA1, CD207, CD302, CEACAM8, CLEC4C, HLA-DQA2, NOS2, RAB1A, RHOA, SIGLEC5, SLA, SLAMF9, SLC25A37, SNURF, SPCS3, SRA1, TNFAIP2, TNFRSF6B, TNFSF14, TREM1, TREML1, TREML4, UBD, VNN2, XPO6
Column: Table1.XLSX-Table_S2-Unnamed_20

Genes (32): ABTB1, CBX6, CD300LF, DAB2, DDX17, EMP3, ENG, FCAR, GABARAP, GPX1, HIGD1A, IDH3A, IGF1, IL3RA, ITGA2B, KLHL21, KRT23, MAGED1, MSRB1, NUCB2, OFD1, OGT, PDIA4, PHRF1, PROK2, RALB, RETNLB, RNF141, SEC14L1, SERTAD2, SIRPA, TMED2
Column: Table1.XLSX-Table_S2-Unnamed_21

Genes (23): ACADM, AHCYL1, ALDH1A2, ALDH3A2, ALDH9A1, ALOX15, AMPD2, AMT, ARL1, ATIC, ATP5F1A, C1orf162, CAPZA1, CLTB, CSF3R, INPP5F, LILRA5, PLAU, RAB38, RDX, RRAGD, SLC18A2, TACSTD2
Column: Table1.XLSX-Table_S2-Unnamed_22

Genes (33): AIF1, BASP1, C5AR2, CCL1, CCL14, CCL23, CCL26, CD300LB, CD4, CNR1, CNR2, CRYBB1, EIF1, EIF4A1, FES, FPR1, FPR2, FRAT2, FRMD4A, FZD2, GASK1B, GPR27, HK3, HNMT, HRH1, IGSF6, MS4A2, NME8, NPL, RNASE2, SLC15A3, VNN1, WNT5B
Column: Table1.XLSX-Table_S2-Unnamed_23

Genes (16): ADGRE3, DACH1, DAPK2, DEPDC5, FOSB, GIPR, GPR183, GPR65, IL5RA, IRAG2, NR4A3, P2RY14, PDE6C, PKD2L2, RRP12, ST3GAL6
Column: Table1.XLSX-Table_S2-Unnamed_24

Genes (17): ADAMTS3, ARHGAP15, CMA1, CPA3, CPM, CTSG, EGR3, FCN1, FTL, HSPA6, ITGA9, PILRA, PTGS2, RNASE3, S100A4, SIGLEC8, SLC6A4
Column: Table1.XLSX-Table_S2-Unnamed_25

Genes (20): ACTG1, ANXA5, ASGR1, ASGR2, ATP6V1B2, CD1D, CFL1, CFP, CTBS, DAZAP2, HIVEP2, IKZF1, MARCKSL1, MBP, MMP15, PNPLA6, PQBP1, TEX264, TMBIM6, UPK3A
Column: Table1.XLSX-Table_S2-Unnamed_26

Genes (17): APOBEC3A, BTNL8, CASP5, CDA, CHST15, CREB5, CXCR1, CXCR2, FFAR2, HAL, INKA2, MAK, MGAM, MMP25, S100A12, STEAP4, TNFRSF10C
Column: Table1.XLSX-Table_S2-Unnamed_27

Genes (1662): A2M, A2ML1, ABHD12B, ABHD5, ABL2, ACAA1, ACACB, ACAN, ACAT2, ACCS, ACOT7, ACP7, ACSF2, ACSL1, ACSS1, ACTR3, ADAM10, ADAM12, ADAM23, ADAM8, ADAM9, ADAMTSL2, ADAMTSL3, ADAMTSL4, ADAMTSL5, ADAP2, ADCY2, ADCY8, ADCYAP1, ADD3, ADGRA2, ADGRD1, ADGRL2, ADM, ADRA2A, AEN, AFAP1L1, AGFG2, AGTRAP, AHCYL2, AHNAK, AHNAK2, AIF1L, AJAP1, AK1, AKAP1, AKIRIN1, ALAD, ALDH2, ALOX12, AMOT, AMPD3, ANGPTL1, ANGPTL4, ANGPTL5, ANGPTL7, ANKMY2, ANKRD22, ANKRD29, ANKRD31, ANKRD33B, ANKRD35, ANKRD36B, ANKRD37, ANKRD9, ANTXR1, ANTXR2, ANXA1, ANXA3, ANXA6, AOX1, APCDD1, APCDD1L, APEX1, APLN, APOD, APOE, AQP1, AQP9, AR, ARC, AREG, ARGLU1, ARHGAP31, ARHGAP40, ARHGDIB, ARHGEF19, ARHGEF26, ARHGEF37, ARHGEF6, ARHGEF9, ARID1B, ARL4D, ARL5B, ARL6IP5, ARRDC3, ARRDC4, ARSA, ARTN, ASL, ASS1, ATF3, ATF7IP, ATF7IP2, ATN1, ATP13A2, ATP13A4, ATP13A5, ATRNL1, ATXN7L3B, AUTS2, AVPI1, AXIN2, AXL, AZI2, B2M, BAK1, BBS1, BBS2, BBS5, BCHE, BCKDK, BCL10, BCL11A, BCL11B, BCL2, BCL2A1, BCL6, BDKRB1, BDKRB2, BEX3, BICDL1, BLCAP, BLNK, BLZF1, BMAL1, BMAL2, BMP2, BMP2K, BNC1, BNIP3, BNIP3L, BOC, BOK, BSPRY, BST2, BTBD10, BTBD19, BTBD2, BTC, BUD31, BZW1, C1QTNF5, C1QTNF6, C3, C7, CA12, CA2, CA6, CA9, CACHD1, CADM3, CALB2, CALCOCO1, CALML3, CAMK2D, CAPS, CASQ2, CASZ1, CBR1, CBX5, CBX7, CCAR2, CCDC124, CCDC146, CCDC167, CCDC3, CCDC80, CCDC92, CCL13, CCL19, CCL27, CCL5, CCM2, CCNB1, CCND1, CCND2, CCNE1, CCNF, CCNL2, CD163, CD1A, CD24, CD34, CD44, CD68, CDA, CDC20, CDC42BPG, CDC50B, CDCA7L, CDCP1, CDH26, CDHR1, CDK7, CDKL5, CDON, CDS1, CDSN, CEACAM19, CEMIP, CENPC, CENPT, CEP55, CEP68, CES1, CES4A, CFD, CFH, CGNL1, CHAD, CHCHD10, CHD2, CHD4, CHD6, CHI3L2, CHL1, CHMP1B, CHN1, CHORDC1, CHP1, CHP2, CHPF, CHPT1, CHRDL1, CHST15, CHST2, CIB2, CIDEA, CIRBP, CISD2, CKS2, CLCA2, CLCF1, CLDN10, CLDN17, CLDN4, CLDN8, CLDND1, CLIC3, CLIC6, CLSTN2, CLU, CMAS, CMIP, CMTR1, CMTR2, CNDP2, CNFN, CNGB1, CNIH1, CNN2, CNTN1, CNTNAP2, CNTNAP3, CNTNAP3B, COG1, COLEC12, COMMD8, COQ4, COQ8A, COX4I1, COX7B, CP, CPEB4, CPED1, CPQ, CPTP, CRACR2A, CRACR2B, CRCT1, CREBBP, CREG2, CRLF3, CRTAP, CRY2, CSAD, CSF1, CSF1R, CSF3, CSRNP1, CSRP2, CSTA, CSTB, CTPS1, CTSD, CTSF, CTSH, CTSK, CTSV, CTXN1, CUL9, CWH43, CX3CL1, CXCL12, CXCL14, CXCL2, CXCL3, CXCL5, CXCL8, CXCR1, CXCR2, CYB5R2, CYB5R3, CYB5R4, CYBRD1, CYSRT1, D2HGDH, DAPK1, DAPK3, DAPL1, DAPP1, DBNDD1, DBNDD2, DCAF16, DCAF8, DCAKD, DCD, DCLK1, DCN, DDIT4, DDR2, DDX17, DDX42, DDX60, DEDD2, DEF6, DENND1B, DENND4C, DEPTOR, DERA, DGAT2, DGCR6, DHCR24, DHRS3, DHRS7, DHX32, DIS3L, DKK1, DMD, DNASE1L1, DNM1, DOCK6, DOCK9, DPP4, DPT, DPYD, DPYSL2, DRAP1, DSC2, DSG3, DSTN, DTX2, DUOX1, DUOXA1, DUOXA2, DUSP1, DUSP14, DUSP18, DUSP5, DUSP6, DUSP8, DYNLT4, DYRK3, E2F3, EAF1, EBF1, ECM1, ECT2, EEF1A1, EEF1A2, EEF1G, EEF2, EEF2K, EFL1, EFNA4, EFR3B, EGFR, EHD4, EID1, EIF2AK2, EIF4B, EIF4E, EIF4EBP1, EIF6, ELFN1, ELN, ELOVL1, EMB, EMC6, EMID1, EML1, EML4, EML6, EMP2, EMP3, ENAH, ENC1, ENDOD1, ENDOG, ENPEP, ENPP2, ENPP4, ENTPD3, ENTPD7, EP400, EPB41L1, EPB41L2, EPB41L3, EPB41L4B, EPHA2, EPHA4, EPHB6, EPN1, EPN2, EPN3, EPS8L1, ERAP1, ERBB3, EREG, ERO1A, ERP29, ERP44, ERRFI1, ESPN, ESYT3, ETHE1, ETV3, ETV6, ETV7, EVI2B, EXOC5, EXOSC1, EXOSC7, EXT1, EZH1, F10, F12, F2RL1, FAABTP, FAAH2, FABP5, FAN1, FAT1, FAT2, FAXDC2, FBL, FBLIM1, FBLN1, FBLN2, FBLN5, FBN1, FBN2, FBXO10, FBXO32, FBXO45, FBXO46, FBXW10B, FBXW4, FCGBP, FCHSD1, FEM1C, FER1L6, FETUB, FGF11, FGFBP1, FGFBP2, FGFR2, FGFR3, FGL2, FHL1, FHL2, FHOD1, FIBIN, FILIP1L, FKBP5, FKBPL, FLG, FLG2, FLRT3, FMO1, FNBP4, FOLR2, FOSB, FOSL1, FOXE1, FOXF1, FOXF2, FOXI1, FOXK1, FOXN3, FOXS1, FREM1, FRY, FRZB, FSTL1, FSTL3, FUBP1, FURIN, FUT2, FXYD1, FZD1, FZD4, FZD5, FZD7, G6PD, GABARAPL1, GABARAPL2, GALE, GALK1, GALNT1, GALNT16, GALNT3, GALNT6, GALNT7, GALT, GAN, GAS1, GAS6, GATA3, GATAD2B, GATM, GBP4, GCHFR, GCSAM, GDPD3, GFOD1, GFOD2, GFRA1, GIPR, GIT1, GLDN, GLG1, GLI3, GLIPR1, GLIS3, GLO1, GLRX3, GLUD1, GLUL, GMPR, GNPNAT1, GOSR1, GPAT3, GPC3, GPD1L, GPLD1, GPNMB, GPR153, GPR155, GPR4, GPR68, GPR78, GPRASP1, GPRIN1, GPRIN2, GPSM1, GPX3, GRAP, GREM1, GRHL2, GRHL3, GSDMA, GSKIP, GSN, GSR, GSTA3, GSTM2, GSTM4, GSTM5, GSTO1, GSTP1, GTF2I, GTPBP2, GYPC, GYS1, H6PD, HAP1, HAS1, HAS3, HBEGF, HCAR3, HCCS, HECTD4, HEPHL1, HERC2, HERC6, HES4, HES5, HEXA, HILPDA, HIVEP3, HK2, HLF, HM13, HMGA2, HMGB1, HMGCS2, HMGN2, HMOX1, HMOX2, HNRNPA0, HNRNPA1, HNRNPDL, HNRNPU, HNRNPUL1, HOMER1, HOMER2, HOMER3, HOOK1, HOXC4, HPCAL1, HPGDS, HPSE, HPSE2, HRH1, HS3ST1, HS3ST3A1, HS3ST6, HSBP1, HSD11B1, HSD11B2, HSD17B1, HSD17B11, HSF2BP, HSF4, HSPA4L, HSPA6, HSPB8, HSPH1, IDI1, IER2, IER3, IER5, IFI44, IFI44L, IFIT1, IFIT2, IFIT3, IFITM1, IFRD1, IFRD2, IFT122, IFT172, IGF1, IGF2BP2, IGFBP3, IGFBP4, IGFBP5, IGFBP6, IGFL1, IGFL2, IGLL5, IGLON5, IL11, IL16, IL1RN, IL20, IL20RB, IL24, IL33, IL33R, IL34, IL36RN, IL37, IL4R, IL7, IMPDH1, IMPDH2, INO80C, IPO13, IQGAP2, IRF2, IRX3, ISCA1, ISG20, ISM1, ITFG2, ITM2A, ITPKC, IVL, JADE2, JAK2, JMJD1C, JMJD6, JOSD2, JPH1, JPT1, JUN, JUNB, KANK1, KANK2, KAT2A, KAT2B, KAT7, KATNBL1, KCTD11, KCTD12, KCTD21, KDM1B, KDM3B, KGD4, KIF13B, KIF23, KIF4A, KIF5B, KIFAP3, KIFC3, KIT, KLF5, KLHL18, KLHL21, KLK1, KLK10, KLK11, KLK12, KLK13, KLK5, KLK8, KLK9, KMT2C, KMT2D, KRABD3, KRAS, KRT1, KRT10, KRT14, KRT15, KRT16, KRT17, KRT19, KRT2, KRT3, KRT33B, KRT37, KRT5, KRT6A, KRT6B, KRT6C, KRT7, KRT72, KRT73, KRT75, KRT77, KRT8, KRTCAP3, KSR1, KY, KYNU, L2HGDH, L3MBTL4, LAD1, LAMTOR4, LCE1A, LCE1B, LCE1C, LCE1E, LCE2A, LCE2B, LCE2C, LCE3A, LCE3C, LCE3D, LCE3E, LCE5A, LCE6A, LCMT1, LCN2, LCP1, LDB1, LDHA, LDHAL6B, LDLR, LENG8, LETMD1, LFNG, LHFPL2, LHFPL6, LIFR, LIMK1, LMTK3, LNX2, LONRF1, LOXL2, LPAR3, LRAT, LRIG1, LRIG2, LRIG3, LRP1, LRP11, LRP12, LRP4, LRP5, LRP6, LRRC2, LRRC20, LRRC26, LRRC4, LRRC59, LRRN4CL, LSP1, LTB4R, LTBP1, LTBP3, LTBP4, LTF, LUC7L2, LUC7L3, LY75-CD302, LYPD2, LYPD3, LYPD5, LYPD6B, LYRM9, LYSET, LYVE1, MAB21L3, MAF, MAFB, MAFF, MAFG, MALT1, MAMDC2, MANF, MAOA, MAOB, MAP1A, MAP1B, MAP2, MAP2K3, MAP2K4, MAP2K5, MAP3K6, MAP3K8, MAP3K9, MAP7, MAP7D1, MAPK13, MAPK3, MAPK6, MAPK7, MARCKSL1, MARCO, MARF1, MARK3, MAST4, MATN2, MBD1, MBOAT2, MCAM, MCC, MCF2L, MDFI, MDM4, MED13L, MED18, MED8, MEF2A, MEGF6, MELK, MELTF, MEMO1, MEOX2, MFAP2, MFAP4, MFAP5, MFGE8, MFN2, MFSD2A, MGP, MGST1, MGST2, MID1IP1, MIDN, MIPEP, MITF, MLANA, MMP1, MMP10, MMP11, MMP12, MMP17, MMP28, MN1, MNMIP1, MOCOS, MOSPD1, MPEG1, MPL, MPZL2, MPZL3, MRE11, MRPL13, MRPL36, MRPS17, MRPS25, MSMO1, MSX2, MT1G, MT1M, MT1X, MTERF2, MTHFD1L, MTR, MUCL1, MVD, MVK, MXD1, MXRA5, MYBL2, MYD88, MYEOV, MYLIP, MYO1B, MYO1E, MYO5B, MYOF, N4BP2L1, N4BP2L2, NABP1, NAGS, NAT10, NBEA, NCALD, NCCRP1, NCKAP1L, NCOR1, NCOR2, NDEL1, NDRG1, NDRG2, NECTIN2, NEGR1, NEK7, NEK9, NELL2, NEO1, NETO2, NEU2, NF1, NFE2L1, NFE2L3, NFIA, NFIB, NFIC, NFIX, NGF, NGFR, NHLRC3, NID2, NINJ1, NIPA2, NIPAL3, NIPAL4, NISCH, NIT1, NKTR, NLRX1, NMB, NMNAT3, NOB1, NOCT, NOP10, NOP53, NOSIP, NOTCH1, NPB, NPIPA1, NPIPB5, NPR2, NPTX1, NPY1R, NRARP, NRBF2, NREP, NRG1, NRIP1, NRIP3, NRN1, NRP2, NSDHL, NTAN1, NTM, NUCKS1, NUCLEOLIN, NUDT21, NUMA1, NUP58, NUS1, NVL, NXN, NXPH4, NYNRIN, OASL, OCA2, OCIAD2, ODC1, OGFRL1, OGT, OLFM2, OLFML1, OLFML3, OPHN1, ORAI1, ORAI3, ORMDL2, OSER1, OSGIN1, OSM, OSMR, OSR1, OSR2, OSTM1, OTOP2, OTOP3, OVOL1, OXA1L, OXSR1, P3H4, PAEP, PAIP2B, PALM, PAMR1, PAN2, PANX1, PAQR5, PARD3, PARD3B, PARM1, PATZ1, PAX8, PBX1, PBXIP1, PC, PCBP2, PCDH17, PCLAF, PCLO, PCM1, PCMTD2, PCOLCE2, PCP4L1, PCSK6, PCYOX1L, PDCD10, PDCD4, PDGFD, PDGFRL, PDLIM5, PDLIM7, PDZD11, PDZD2, PDZD8, PEBP1, PELI1, PFDN2, PFN2, PGAM1, PGAP1, PGAP3, PGBD5, PGF, PGLYRP4, PGM2, PHACTR2, PHC3, PHF12, PHF2, PHF23, PHF3, PHGDH, PHYHD1, PHYHIP, PI16, PI4K2A, PIK3IP1, PIM1, PIP, PIP5KL1, PITX1, PKD1, PKP3, PKP4, PLAC9, PLAGL1, PLD2, PLIN1, PLIN2, PLIN3, PLK1, PLK2, PLK3, PLLP, PLP1, PLPP3, PLPPR2, PLS3, PLSCR4, PLTP, PM20D2, PMAIP1, PMEL, PMP22, PMVK, PNISR, PNLIPRP3, PNP, PNPLA7, PNPLA8, PNRC1, PODN, PODNL1, POGZ, POLR3G, POLR3GL, POR, PORCN, POU2F3, PPARD, PPBP, PPIF, PPIL1, PPT1, PRAG1, PRELP, PRG4, PRKCSH, PRKD3, PROB1, PRODH, PROS1, PRPF19, PRPF6, PRPF8, PRPSAP2, PRR12, PRR15L, PRR4, PRR9, PRRC2B, PRRG4, PRRX1, PRUNE2, PSAP, PSAPL1, PSAT1, PTCH1, PTDSS2, PTGDS, PTGFR, PTGIS, PTGS2, PTHLH, PTK7, PTS, PTTG1, PUSL1, PVR, PXDN, PYCR1, QPCT, QSOX1, R3HDM2, R3HDM4, RABGEF1, RABIF, RAET1E, RAET1L, RALA, RAP1GAP, RAPGEFL1, RASA4, RASSF10, RASSF2, RASSF3, RB1, RBL2, RBM15, RCAN1, RCAN2, RCOR1, RCOR3, RDH13, REEP1, REEP3, RELL2, RELT, RERE, RERGL, RET, RGL1, RGS1, RGS16, RGS17, RGS20, RGS3, RHOBTB3, RHOD, RHOF, RHOG, RHOT1, RIMS3, RIPK2, RIT1, RNASET2, RND1, RND3, RNF11, RNF122, RNF130, RNF144A, RNF145, RNF19B, RNF213, RNF222, RNF223, RNF225, RNF39, RNH1, ROGDI, ROMO1, ROR1, RORC, RP2, RPL10, RPL10A, RPL12, RPL18, RPL18A, RPL19, RPL22L1, RPL26L1, RPL32, RPL36, RPL37A, RPL41, RPL8, RPS11, RPS14, RPS15, RPS19, RPS28, RPS3, RPS5, RPS6, RPS9, RRAGC, RRAS2, RRM2, RTN2, RUNDC3A, RUNX3, RYBP, S100A1, S100A11, S100A12, S100A14, S100A16, S100A2, S100A3, S100A7, S100A8, S100A9, S100B, SAA1, SAMD9, SAMHD1, SBF2, SCAF8, SCCPDH, SCD, SCO2, SCPEP1, SCRN1, SDC1, SDC4, SEC14L2, SEC61G, SECISBP2, SEL1L3, SELE, SELENBP1, SELENOK, SELENOT, SERAC1, SERINC2, SERP1, SERTAD1, SERTAD4, SESN1, SESN2, SEZ6L2, SFN, SFPQ, SFRP1, SFRP2, SGK1, SGMS2, SGPP1, SH2D2A, SH2D5, SH3BGRL3, SH3BP2, SH3RF2, SH3TC1, SHANK2, SHB, SHC1, SHMT1, SIAH2, SIN3A, SIPA1L2, SIPA1L3, SIRT7, SKI, SKIL, SLAMF7, SLAMF9, SLC2A4RG, SLC60A1, SLC75A1, SLIT2, SLIT3, SLPI, SLURP1, SMAD3, SMAP1, SMIM3, SMOC2, SMOX, SMS, SMTN, SNAI1, SNRNP200, SNRNP70, SNX1, SOCS3, SOCS6, SON, SORCS2, SORT1, SOST, SOSTDC1, SOWAHB, SOWAHC, SOX10, SOX15, SOX5, SP1, SPAG17, SPARCL1, SPATA6, SPDEF, SPG11, SPG7, SPHK1, SPNS2, SPOPL, SPRR1A, SPRR1B, SPRR2A, SPRR2B, SPRR2D, SPRR2E, SPRR3, SPRR4, SPRY2, SPRY4, SQOR, SRC, SREK1IP1, SRF, SRGAP2, SRGAP3, SRRM1, SRRM2, SRRM3, SRSF11, SRSF5, SRXN1, SS18L2, ST7L, STAC2, STAM, STARD10, STARD4, STARD7, STARD9, STEAP1B, STEAP4, STK17A, STK26, STMN2, STX11, STX1A, STYXL1, SULF2, SUPT16H, SUPT6H, SUSD1, SUSD2, SVIL, SYNGR1, SYNPO2, SYNPO2L, SYT17, TACR1, TAPBPL, TARBP1, TATDN2, TBX18, TBX3, TCEAL9, TDG, TDP2, TDRP, TES, TFAP2B, TFCP2L1, TFDP2, TGOLN2, THBS4, THY1, THYN1, TICAM1, TIGAR, TIGD1, TIMM17A, TIMP2, TIMP3, TINF2, TJP2, TLN1, TLNRD1, TLR3, TM4SF1, TM4SF19, TM7SF2, TMC7, TMCC2, TMEM106C, TMEM109, TMEM116, TMEM125, TMEM158, TMEM184A, TMEM184B, TMEM185A, TMEM205, TMEM219, TMEM237, TMEM40, TMEM43, TMEM45B, TMEM50B, TMEM51, TMEM54, TMEM63A, TMEM79, TMEM95, TMOD1, TMSB10, TMT1A, TNRC18, TNRC6A, TNRC6B, TNRC6C, TNS1, TNS2, TNS3, TNXB, TOP1, TOR1AIP2, TP53, TP53I13, TP53I3, TP53INP2, TPBG, TPGS1, TPI1, TPM4, TPMT, TRANK1, TRAP1, TRAPPC12, TRAPPC3, TRAPPC6A, TREM1, TREX2, TRIB1, TRIB3, TRIM14, TRIM16, TRIM22, TRIM25, TRIM35, TRIM44, TRIM45, TRIM52, TRIM56, TRIM8, TRIP10, TRNP1, TRPT1, TRRAP, TSG101, TSKU, TSPAN17, TSPAN7, TSPAN8, TSPYL2, TSTD1, TTC21B, TTC28, TTC39A, TTC7B, TTC9, TTYH3, TWSG1, TXN, TXNDC17, TXNDC9, TXNIP, TYR, TYRP1, UAP1, UBA7, UBAP1, UBE2A, UBE2D1, UBE2G1, UBE2L3, UBE2L6, UBE2Q2, UBE2S, UBE2V2, UBL5, UBLCP1, UBN2, UBQLN2, UCHL3, UCN2, UGCG, UGT8, UHRF1, ULBP1, ULBP2, ULBP3, UNC13D, UNC5B, UPK1B, UPP1, USB1, USP2, USP38, USP40, USP43, USP6NL, UTRN, VAV3, VDAC2, VEGFA, VEGFC, VIM, VIT, VLDLR, VMA22, VMP1, VPS13C, VPS13D, VPS26B, VPS37B, VPS39, VPS51, VSIG10L, VSIG4, VSNL1, VWA1, VWF, WBP11, WDR44, WDR53, WDR62, WDR72, WFDC1, WFDC12, WFDC2, WFDC3, WFS1, WIF1, WLS, WNK2, XAF1, XDH, XRCC4, XYLT2, YBX3, YKT6, YLPM1, YOD1, YPEL5, YRDC, ZBTB16, ZBTB20, ZBTB44, ZBTB7C, ZC3H12A, ZC3H12C, ZC3H6, ZEB1, ZEB2, ZFP42, ZFP62, ZG16B, ZKSCAN1, ZKSCAN8, ZMPSTE24, ZNF106, ZNF165, ZNF185, ZNF212, ZNF256, ZNF273, ZNF318, ZNF358, ZNF362, ZNF395, ZNF426, ZNF431, ZNF436, ZNF462, ZNF467, ZNF506, ZNF507, ZNF512B, ZNF551, ZNF562, ZNF629, ZNF652, ZNF668, ZNF681, ZNF703, ZNF704, ZNF711, ZNF740, ZNF768, ZNF791, ZNF865, ZNF878, ZSCAN31, ZYX
Column: Table1.XLSX-Table_S3-Table_S3_1665_differentially_expressed_genes

Paper: PMC11263085 (part 1 of 2)
